Paper: PMC6438570 (part 1 of 3)
Source: Rummagene, which extracts columns of genes from supplementary tables. Genes are given as human symbols even where the study used another organism, and not in the table's order.

Column: pone.0214198.s002.xls-All_ASD_vs_Control-Unnamed_3
Caption: **S2 Table**  List of significantly differentially expressed transcripts in the ASD group and in each subgroup compared to the unaffected control group.(XLS)  Click here for additional data file
Genes (355): AASDHPPT ABCF3 ACMSD ACTR3 AFF3 AFF4 ALG14 ALS2CL AMD1 ANKRD28 ANKRD36 ANKRD39 ANO6 AR ARG1 ARL5B ARMC8 ASCL1 AZU1 BACH1 BAZ1B BAZ2B BBOF1 BDH2 BICD2 BIRC2 BLMH BRD3 BSPRY BTBD7 BTG1 C11orf68 C1GALT1 C1orf52 C5 CACNA2D2 CACTIN CAMKMT CAPNS1 CCDC50 CCNL1 CD109 CD160 CDK19 CDK5R2 CHD9 CKAP2L CKLF CLCC1 CLDN7 CNRIP1 CNST COMMD5 COPS2 CORO6 CPLX2 CRABP1 CREM CSKMT CTSO CUL1 CYP4F3 DCAF7 DDX19A DDX19B DEXI DHX38 DLG1 DNAJB6 DNTTIP2 DOCK4 DOK5 DTX1 DUSP5 DZIP3 ECE2 EIF4A2 EIF5 ELK3 ENGASE ENTPD1 EP300 EPC1 ERCC4 ERO1B ERV3-1 EVA1C FA2H FAAP100 FAH FAM133B FAM13B FAM216A FAM220A FBXO28 FGB FGFR1 FGFR4 FIBP FIP1L1 FLOT2 FNBP1 FUS GABRB1 GAS6 GDPD5 GGN GMEB2 GNAL GNAS GNB1L GORAB GPCPD1 GPLD1 GSTM2 HDAC11 HFE HIP1 HLA-DPA1 HLA-G HMGN3 HNRNPA3 HNRNPC HNRNPD IER3IP1 IGF2BP1 IGIP INHBA INO80 INPP4B IP6K1 IRF2 ITCH ITGAM JAG2 KAT6A KBTBD2 KCNS3 KCTD5 KIAA0753 KIAA1549L KIFBP KIFC2 KIT KLHL24 KLHL5 LARGE2 LCOR LMOD3 LNPEP MAP1B MAP3K13 MAP3K20 MARCKS MAT2B MAX MBIP MBNL3 MDN1 MEPCE MFAP3 MFAP3L MIER1 MLX MMP12 MMP15 MRPL14 MRPL38 MRPL54 MSL1 MTMR2 MUTYH MYORG NAA25 NAA50 NAB1 NAIP NAP1L1 NBAS NCBP2AS2 NCF4 NPC1 NPL NR1H2 NR4A3 NSUN4 NUDCD3 OCIAD1 ODR4 OGN OPHN1 OSBP PAK4 PBRM1 PCF11 PCNX1 PDK1 PDPK1 PER1 PEX14 PFKFB2 PICALM PIKFYVE PKNOX2 PLN PLPP3 POMP PPIA PPIL2 PPOX PPP1R10 PPP1R12B PPP1R2 PPP1R3E PPP2R3C PPP2R5E PPP4R3B PRELP PRH1 PRICKLE3 PRPF40A PSEN2 PSG8 PSMB9 PTCD3 PTGR3 PTPN1 PTPRG PUDP PWWP2A RAB11FIP2 RAB11FIP3 RAB1A RAB2B RAB5B RALGAPA1 RANBP6 RAPGEF2 RAPGEF6 RASGRP1 RBBP6 RDX RFXAP RIC1 RIOX2 RIPOR3 RNF139 RNF144A ROBO1 RP9 RSRC2 RTN2 RUFY2 SAE1 SART1 SCCPDH SECISBP2 SELENOW SEMA4D SEPHS1 SEPSECS SERPINE3 SET SETDB2 SF3B1 SH3D19 SH3RF1 SLC25A40 SLC4A7 SLC71A1 SLC7A1 SLF2 SNTB2 SNX5 SNX9 SOCS3 SOD2 SPART SPHK1 SPIB SPIN1 SPON1 SREK1IP1 SRGAP2C SRR SRSF10 SRSF4 ST3GAL6 STARD13 STAT5B STIM2 STIMATE STK24 STRBP SYAP1 SYNCRIP TASOR TASOR2 THOC2 THRB TLNRD1 TM9SF3 TMCC1 TMED8 TMEM167B TMEM38A TMEM45A TMEM59 TNPO3 TOR1AIP2 TPPP TRA2A TRA2B TRAF6 TRAPPC9 TRIM29 TRIM33 TRUB1 TSPAN12 TSPAN31 TSPO TSPYL4 TYW5 UBP1 UCK1 UGGT2 UNKL UPF1 USP6NL UTP15 VMP1 WBP2 WDR33 WIZ WRNIP1 WTAP WWC3 XRCC3 YPEL2 ZCCHC2 ZEB1 ZKSCAN5 ZMYM6 ZNF197 ZNF207 ZNF217 ZNF24 ZNF287 ZNF322 ZNF532 ZNF691 ZNF711 ZNF721 ZNF740 ZNF785

Column: pone.0214198.s002.xls-All_ASD_vs_Control-Unnamed_10
Caption: **S2 Table**  List of significantly differentially expressed transcripts in the ASD group and in each subgroup compared to the unaffected control group.(XLS)  Click here for additional data file
Genes (311): AASDHPPT ABCF3 ACMSD AFF3 AFF4 ALG14 ALS2CL ANKRD28 ANKRD39 ANO6 ARG1 ARL5B ARMC8 AZU1 BACH1 BAZ1B BBOF1 BDH2 BICD2 BIRC2 BLMH BSPRY BTBD7 C11orf68 C1orf52 C5 CACNA2D2 CACTIN CAMKMT CAPNS1 CCNL1 CD109 CD160 CDK19 CDK5R2 CHD7 CHD9 CKAP2L CLCC1 CLDN7 CNRIP1 CNST COMMD5 COPS2 CORO6 CPLX2 CRABP1 CREM CUL1 CYP4F3 DCAF7 DDX19A DDX19B DEXI DHX38 DLG1 DNAJB6 DNTTIP2 DOCK4 DTX1 DUSP5 DZIP3 ECE2 EIF4A2 EIF5 ELK3 ENTPD1 EP300 EPC1 ERO1B EVA1C FA2H FAAP100 FAH FAM13B FAM216A FBXO28 FGB FGFR4 FIBP FNBP1 FUS GABRB1 GAS6 GDPD5 GGN GMEB2 GNAL GNAS GORAB GPLD1 GPR61 GSTM2 HFE HIP1 HLA-DPA1 HLA-G HMGN3 HNRNPA3 HNRNPC HNRNPD HSPA4 IDS IER3IP1 IGF2BP1 IGLL1 INHBA INO80 IP6K1 IRF2 ITCH ITGAM JAG2 KAT6A KBTBD2 KCNS3 KCTD5 KIAA0753 KIAA1549L KIFBP KIFC2 KIT KLHL24 KLHL5 LARGE2 LCOR LMOD3 LNPEP LNX1 LOC389831 MAP1B MAP3K20 MARCKS MAT2B MAX MBD5 MBIP MBNL3 MDN1 MEPCE MFAP3 MFAP3L MIER1 MLX MMP12 MMP15 MRPL14 MRPL38 MRPL54 MSL1 MTMR2 MUTYH NAA25 NCF4 NPC1 NPL NR1H2 NR4A3 NSUN4 NUDCD3 OCIAD1 ODR4 OGN OMG OPHN1 ORMDL3 OSBP PAK4 PBRM1 PCBP2 PCF11 PCNP PCNX1 PDK1 PER1 PEX14 PFKFB2 PICALM PKNOX2 PLN PLPP3 POMP PPIA PPIL2 PPOX PPP1R10 PPP1R12B PPP1R2 PPP1R3E PPP2R3C PPP2R5E PRELP PRICKLE3 PRPF40A PSEN2 PTCD3 PTGR3 PTPN1 PUDP RAB11FIP2 RAB11FIP3 RAB1A RAB2B RALGAPA1 RANBP6 RAPGEF1 RAPGEF2 RAPGEF6 RASGRP1 RBBP6 RDX RFXAP RIC1 RIOX2 RIPOR3 RNF139 ROBO1 RP9 RSBN1L RSRC2 RUFY2 SAE1 SCCPDH SECISBP2 SELENOW SEMA4D SEPHS1 SET SETDB2 SH3D19 SH3RF1 SLC25A40 SLC38A2 SLC4A7 SLC71A1 SLC7A1 SLF2 SNTB2 SNX5 SNX9 SOCS3 SOD2 SPART SPHK1 SPIB SPIN1 SPON1 SREK1IP1 SRGAP2C SRR SRSF4 ST3GAL6 STARD13 STAT5B STIMATE STK24 STRBP SYAP1 SYNCRIP TASOR THOC2 THRB TLNRD1 TMCC1 TMED8 TMEM158 TMEM167B TMEM18 TMEM38A TMEM45A TOR1AIP2 TPP1 TPPP TRA2B TRAF6 TRIM29 TRIM33 TRIO TRUB1 TSPAN12 TSPAN31 TSPO TSPYL4 TTC17 TYW5 UBP1 UCK1 UGGT2 UNKL UPF1 USP6NL UTP15 VMP1 WBP2 WDR33 WIZ WTAP WWC3 YPEL2 ZCCHC7 ZEB1 ZKSCAN5 ZNF197 ZNF207 ZNF217 ZNF287 ZNF532 ZNF691 ZNF711 ZNF740 ZNF785

Column: pone.0214198.s002.xls-All_ASD_vs_Control-Unnamed_13
Caption: **S2 Table**  List of significantly differentially expressed transcripts in the ASD group and in each subgroup compared to the unaffected control group.(XLS)  Click here for additional data file
Genes (320): AASDHPPT ABCF3 ACMSD AFF3 AFF4 ALG14 ALS2CL ANKRD28 ANKRD36 ANKRD39 ANO6 ARG1 ARL5B ARMC8 AZU1 BAZ1B BAZ2B BBOF1 BDH2 BICD2 BIRC2 BLMH BSPRY BTBD7 BTG1 C11orf68 C1orf52 C5 CACNA2D2 CACTIN CAMKMT CAPNS1 CCNL1 CD109 CDK19 CDK5R2 CHD7 CHD9 CKAP2L CKLF CLCC1 CLDN7 CNRIP1 CNST COMMD5 COPS2 CORO6 CPLX2 CRABP1 CREM CUL1 CYP4F3 DCAF7 DDX19A DDX19B DEXI DHX38 DLG1 DNAJB6 DNTTIP2 DOCK4 DTX1 DUSP5 DZIP3 ECE2 EIF4A2 EIF5 ELK3 ENTPD1 EP300 EPC1 ERO1B EVA1C FA2H FAAP100 FAH FAM133B FAM13B FAM216A FBXO28 FGB FGFR4 FIBP FNBP1 FUS GABRB1 GAS6 GDPD5 GGN GMEB2 GNAL GNAS GNB1L GORAB GPLD1 GPR61 GSTM2 HFE HIP1 HLA-DPA1 HLA-G HMGN3 HNRNPA3 HNRNPC HNRNPD HSPA4 IDS IER3IP1 IGF2BP1 IGLL1 INHBA INO80 IP6K1 IRF2 ITCH ITGAM JAG2 KAT6A KBTBD2 KCNS3 KCTD5 KIAA0753 KIAA1549L KIFBP KIFC2 KIT KLHL24 KLHL5 LARGE2 LCOR LMOD3 LNPEP LNX1 LOC389831 MAP1B MAP3K20 MARCKS MAT2B MAX MBD5 MBIP MBNL3 MDN1 MEPCE MFAP3 MFAP3L MIER1 MLX MMP12 MMP15 MRPL14 MRPL38 MRPL54 MSL1 MTMR2 MUTYH NAA25 NAB1 NAIP NCF4 NPC1 NPL NR1H2 NR4A3 NSUN4 NUDCD3 ODR4 OGN OMG OPHN1 ORMDL3 OSBP PAK4 PBRM1 PCBP2 PCF11 PCNP PCNX1 PDK1 PDPK1 PER1 PEX14 PFKFB2 PICALM PKNOX2 PLN PLPP3 POMP PPIA PPIL2 PPOX PPP1R10 PPP1R12B PPP1R2 PPP1R3E PPP2R3C PPP2R5E PRELP PRICKLE3 PRPF40A PRR4 PSEN2 PSMB9 PTCD3 PTGR3 PTPN1 PUDP RAB11FIP2 RAB11FIP3 RAB1A RAB2B RALGAPA1 RANBP6 RAPGEF1 RAPGEF2 RAPGEF6 RASGRP1 RBBP6 RDX RFXAP RIC1 RIOX2 RIPOR3 ROBO1 RP9 RSRC2 RUFY2 SAE1 SCCPDH SECISBP2 SELENOW SEMA4D SEPHS1 SET SETDB2 SH3D19 SH3RF1 SLC25A40 SLC38A2 SLC4A7 SLC71A1 SLF2 SNTB2 SNX5 SNX9 SOCS3 SOD2 SPART SPHK1 SPIB SPIN1 SPON1 SREK1IP1 SRGAP2C SRR SRSF10 SRSF4 ST3GAL6 STARD13 STAT5B STIMATE STK24 STRBP SYAP1 SYNCRIP TASOR THOC2 TLNRD1 TMCC1 TMED8 TMEM158 TMEM167B TMEM18 TMEM38A TMEM45A TOR1AIP2 TPP1 TPPP TRA2B TRAF6 TRIM29 TRIM33 TRIO TRUB1 TSPAN12 TSPAN31 TSPO TSPYL4 TTC17 TYW5 UBP1 UCK1 UGGT2 UNKL UPF1 USP6NL UTP15 VMP1 WBP2 WDR33 WIZ WTAP WWC3 XRCC3 YPEL2 ZCCHC2 ZCCHC7 ZEB1 ZKSCAN5 ZMYM6 ZNF197 ZNF207 ZNF217 ZNF287 ZNF532 ZNF691 ZNF711 ZNF721 ZNF740 ZNF785

Column: pone.0214198.s002.xls-G1_Blue_vs_Control-Unnamed_3
Caption: **S2 Table**  List of significantly differentially expressed transcripts in the ASD group and in each subgroup compared to the unaffected control group.(XLS)  Click here for additional data file
Genes (616): ABCB5 ABHD18 ABRAXAS1 ACBD5 ACMSD ADAM10 ADORA1 AFDN AGAP1 AGK AHCTF1 AHR AKR7A2 AKT3 ALDH7A1 ALG13 ALOX5 ALS2 ALS2CL ANGEL2 ANGPT2 ANGPTL3 ANKIB1 ANKRD40 ANXA6 AOC1 APC APOBEC3C APOOL APPBP2 ARB2A ARF1 ARF4 ARFIP1 ARID1A ARID3B ARID4B ARLN ARMC6 ARSA ASB1 ATG16L2 ATL2 ATRN AVL9 AZU1 BAG4 BAZ1B BDH2 BICD2 BICRAL BLOC1S5 BLTP1 BLVRB BMI1 BMPR2 BNIP2 BPIFA1 BRWD1 BTBD7 BTRC C1RL C2CD2L C2orf72 C6orf120 C6orf47 CACNA1C CACNA1H CACNB3 CACTIN CACUL1 CAMKMT CAMTA2 CAPNS1 CASP10 CBL CBX3 CCDC47 CCDC91 CCNH CCR1 CD59 CDC123 CDC42 CDK19 CDKN2AIP CDS2 CELF1 CES1 CHCHD1 CHD9 CHI3L2 CHPT1 CISD2 CKAP2 CLCN3 CLEC10A CLK1 CLPTM1 CNDP2 CNRIP1 CNST CNTF COG5 COPS2 COPS8 COPZ1 COQ5 COX11 COX14 COX19 CRABP1 CSNK1E CSPG5 CTBP1 CTDSP2 CTSA CTSO CYP4V2 CYTIP DCAF1 DCAF12 DCAF12L2 DCAF17 DCUN1D1 DDHD2 DDT DDX17 DDX18 DDX19B DDX6 DEDD2 DENND6A DERL1 DGKK DHFR2 DHX38 DIO2 DNAH11 DNAJB6 DNAJC21 DOK3 DOK5 DONSON DPYSL5 DSC1 DYM DYNC1LI2 ECD ECHDC1 ECM1 ECPAS EFCAB14 EFTUD2 EIF1AY EIF2B4 EIF3G ENGASE ENOPH1 ENTPD5 EP300 EPHB2 ERI2 ERO1B ERVMER34-1 ESYT2 EVI2B FAF2 FAH FAHD2A FAM117A FAM161A FAM163A FAM217B FAM220A FANCC FAR2 FBXL20 FBXL4 FBXL5 FBXO28 FBXO32 FBXO6 FBXW11 FCGBP FCN3 FDX1 FEM1B FER FGB FGFR1OP2 FILIP1L FIZ1 FKBP15 FLYWCH2 FNBP1 FOXO3 GABARAP GABRD GALNT15 GAS7 GFER GFM2 GGN GID8 GLTP GMEB2 GNAS GNB1 GNB5 GNS GPBP1L1 GPI GPR107 GPT GPX8 GRAPL GSTO2 GTF2H3 GTSE1 GUSB HACD4 HCFC1 HERC1 HERC6 HIVEP2 HMGB1 HMGN3 HNRNPH1 HNRNPU HPF1 HSPA2 HSPB2 HTATSF1 IFI27L1 IFITM3 IFNAR1 IFT80 INHBA INHBB INO80D INTS4 INTS7 IRF2 ITGA9 ITGAM ITM2B JPT2 KAT2B KAT6A KCNMA1 KCNMB4 KCTD20 KCTD7 KDM1B KDM5A KHDRBS1 KIAA0753 KIF2A KLF12 KLF4 KLHL11 KPNA1 KPNA6 KTN1 KYAT1 LCOR LIG4 LMO7 LMOD3 LMTK2 LOC728743 LPCAT1 LRCH1 LRRFIP2 LYPD5 MAN2C1 MAOA MAP1B MAP3K13 MAP3K20 MAPK1 MAPRE3 MARCKS MAX MDN1 MED17 MED6 MEI1 MEOX1 MFAP3 MFN2 MFSD11 MGMT MIMS1 MKKS MMP12 MMS19 MOSPD1 MPDU1 MRPL32 MRPL36 MRPL55 MSL1 MTAP MTMR9 MTSS1 MUTYH MXD1 MXD3 MYH10 MYO3A NAA16 NAA25 NAB1 NADK2 NADSYN1 NAIP NAP1L1 NBAS NCOA1 NDUFA10 NDUFA12 NEB NEUROD2 NFAT5 NIPA2 NISCH NKAIN1 NKAPL NMD3 NPL NR0B2 NR4A3 NRSN1 NSUN4 NUDT21 NUDT3 NUSAP1 NYNRIN OCIAD1 OGN OMG OPHN1 OSBP PABIR1 PAF1 PAFAH1B2 PANK3 PARP16 PATL1 PAXIP1 PBRM1 PCBP1 PCBP2 PCDH18 PCDH8 PDCD11 PDCD4 PDK1 PEX14 PFKFB2 PGM2 PHF20L1 PIAS2 PIAS4 PICALM PIGS PKNOX1 PLAT PLCL1 PLXNC1 PNRC1 POLR2K POU2F1 PPID PPP1CA PPP1R12B PPP1R36 PPP1R8 PPP2R3C PPP4R3B PRICKLE2 PRICKLE3 PRKAR1B PRKAR2A PRKCZ PRKRIP1 PROC PSMA5 PSMC2 PSMG3 PTBP3 PTCH1 PTPN21 PTPRA PTRHD1 PUDP PWWP2A RAB11B RAB2A RAB2B RAB36 RAB3GAP2 RAB4A RASSF6 RB1CC1 RBBP6 RBM15 RBP3 RDH11 RECQL RESF1 RGS5 RGS8 RIOX2 RNASE1 RNF175 RNF24 RPAIN RPL11 RPS10 RPS6KA3 RPUSD4 RSF1 RUSC1 RUSC2 SACK1H SAMD13 SAP18 SAR1A SBNO1 SBNO2 SCAF11 SCAMP1 SDC3 SDHC SEMA3F SEMA4D SEPHS1 SEPSECS SET SETD3 SETDB2 SETX SFT2D3 SFXN1 SH3GLB1 SHARPIN SHF SIKE1 SIL1 SKIC2 SLA SLC15A3 SLC16A1 SLC20A2 SLC25A25 SLC28A1 SLC30A9 SLC35E1 SLC8A1 SLFNL1 SLIT2 SMC3 SMIM5 SNAPC3 SNTB2 SNX5 SOD2 SON SPCS3 SPI1 SPICE1 SPIN1 SPTAN1 SPTLC1 SREBF2 SREK1IP1 SRPRA SRSF4 SRSF5 SRSF8 STK24 STK4 STRIP1 STX16 SUGT1 SUPT5H TAC1 TADA2A TAF1C TAF8 TAOK1 TAX1BP3 TBC1D10A TBC1D22A TBP TBXA2R TCF4 TGFBR1 TGFBR2 THAP4 THOC1 THRAP3 THRB THYN1 TIA1 TK2 TKFC TLE3 TLNRD1 TM2D2 TMC5 TMED7 TMED8 TMEM126B TMEM225B TMEM38A TMEM39A TMOD3 TMX3 TNKS2 TNNI3K TNPO1 TOMM70 TOR1AIP2 TPCN2 TPR TPRKB TRAPPC9 TRIM33 TRIM44 TRIM58 TRIT1 TRMT1L TRMT61B TRUB1 TSG101 TSHZ2 TSPYL4 TXNDC9 TXNRD1 TXNRD2 TYRP1 U2AF1L4 U2AF2 U2SURP UBE2A UBE2M UBE4B UBLCP1 UBN2 UBXN10 UEVLD UFD1 UFL1 UGGT2 UNKL UPF3A USP13 USP39 USP4 UTP3 VDAC2 VMA12 VPS13C VPS35L VPS36 VSTM4 WASL WDR37 WIPF2 WNT2 WRNIP1 WSB1 XPO6 XRCC3 YAP1 YLPM1 YTHDC1 ZBTB4 ZC3H13 ZC3HAV1 ZCCHC3 ZDHHC18 ZDHHC5 ZDHHC6 ZDHHC7 ZFP36L1 ZFP82 ZG16B ZMYM3 ZMYND11 ZNF207 ZNF211 ZNF311 ZNF561 ZNF579 ZNF609 ZNF610 ZNF668 ZNF692 ZNF721 ZNF730 ZNF740 ZNF768 ZNF780B ZNF789 ZNF85 ZNHIT6 ZNRF4 ZSCAN18 ZSWIM3 ZXDC ZZEF1

Column: pone.0214198.s002.xls-G1_Blue_vs_Control-Unnamed_10
Caption: **S2 Table**  List of significantly differentially expressed transcripts in the ASD group and in each subgroup compared to the unaffected control group.(XLS)  Click here for additional data file
Genes (535): ABCB5 ABHD18 ABRAXAS1 ACBD5 ACMSD ADORA1 AFDN AGAP1 AGK AHCTF1 AHR AKR7A2 AKT3 ALG13 ALOX5 ALS2 ALS2CL ANGEL2 ANGPTL3 ANKIB1 ANKRD40 ANXA6 APC APOBEC3C APOOL APPBP2 ARB2A ARF1 ARF4 ARFGEF2 ARFIP1 ARID1A ARID3B ARID4B ARMC6 ARSA ASB1 ATG16L2 ATL2 ATRN AVL9 AZU1 BAG4 BAZ1B BDH2 BICD2 BICRAL BLTP1 BLVRB BMI1 BMPR2 BPIFA1 BRWD1 BTBD7 BTRC C1RL C2CD2L C6orf120 CACNA1C CACNA1H CACNB3 CACTIN CACUL1 CALM3 CAMKMT CAMTA2 CAPNS1 CASP10 CBL CBX3 CCDC47 CCDC91 CCNH CCR1 CD59 CDC123 CDK19 CDKN2AIP CES1 CHCHD1 CHD7 CHD9 CHI3L2 CHPT1 CKAP2 CLCN3 CLEC10A CLK1 CNDP2 CNRIP1 CNST COG5 COPS2 COPS8 COPZ1 COX11 COX14 COX19 CRABP1 CSE1L CSNK1E CSPG5 CTAGE4 CTBP1 CTDSP2 CTSA CYP4V2 CYTIP DCAF17 DCUN1D1 DDHD2 DDI2 DDT DDX18 DDX19B DEDD2 DENND6A DERL1 DHFR2 DHX38 DIO2 DNAAF1 DNAH11 DNAJB6 DNAJC21 DOK3 DONSON DPYSL5 DSC1 DYNC1LI2 ECD ECM1 ECPAS EFTUD2 EIF1AY EIF2B4 EIF3G ELOVL5 ENOPH1 ENTPD5 EP300 EPHB2 ERI2 ERO1B ESYT2 EVI2B FAF2 FAH FAHD2A FAM117A FAM217B FANCC FAR2 FBXL4 FBXO28 FBXO32 FBXO6 FBXW11 FCGBP FCN3 FDX1 FGB FGFR1OP2 FILIP1L FIZ1 FKBP15 FLYWCH2 FNBP1 FOXO3 FPGT GABARAP GABRD GALNT15 GAS7 GFER GGN GID8 GLTP GMEB2 GNAS GNB1 GNB5 GNS GPBP1L1 GPI GPR107 GPT GTF2H3 GUSB H3-3B HACD4 HCFC1 HECTD1 HERC1 HERC6 HIVEP2 HMGB1 HMGN3 HNRNPH1 HNRNPU HPF1 HSPA4 HTATSF1 IDS IFI27L1 IFITM3 IFNAR1 IFT80 INHBA INHBB INTS7 IRF2 ITGA9 ITGAM ITM2B KAT2B KAT6A KCNMA1 KCNMB4 KCTD20 KCTD7 KDM1B KHDRBS1 KIAA0753 KLF12 KLF4 KPNA1 KPNA6 KTN1 KYAT1 LCOR LETM1 LIG4 LMO7 LMOD3 LPCAT1 LRRFIP2 LYPD5 MAN2C1 MAOA MAP1B MAP3K20 MAPK1 MAPRE3 MARCKS MAX MDN1 MED17 MED6 MEI1 MEOX1 MFAP3 MFN2 MFSD11 MGMT MIMS1 MKKS MMP12 MMS19 MOSPD1 MPDU1 MRPL32 MRPL36 MRPL55 MSL1 MTAP MTSS1 MUTYH MXD1 MYH10 MYO3A NAA16 NAA25 NADK2 NADSYN1 NCOA1 NDUFA12 NEB NEUROD2 NFAT5 NIPA2 NISCH NKAIN1 NMD3 NPL NR0B2 NR4A3 NRSN1 NSUN4 NUDT21 NUDT3 NUSAP1 NYNRIN OCIAD1 OGN OMG OPHN1 ORMDL3 OSBP OTULIN PABIR1 PAF1 PAFAH1B2 PARP16 PATL1 PAXIP1 PBRM1 PCBP1 PCDH18 PCDH8 PCNP PDCD11 PDCD4 PDK1 PEX14 PFKFB2 PGM2 PHF20L1 PICALM PIGS PITPNC1 PKNOX1 PLAT PLCL1 PLXNC1 PNRC1 POLR2K POU2F1 PPID PPP1CA PPP1R12B PPP1R36 PPP1R8 PPP2R3C PRICKLE3 PRKAR1B PRKAR2A PRKCZ PRKRIP1 PROC PSMC2 PSMG3 PTBP3 PTCH1 PTPN21 PTPRA PUDP PWWP2A RAB11B RAB2A RAB2B RAB36 RB1CC1 RBBP6 RBM15 RBP3 RECQL RESF1 RGS5 RGS8 RIOX2 RNASE1 RNF175 ROCK2 RPAIN RPL11 RPS6KA3 RPUSD4 RSBN1L RSF1 RUSC1 RUSC2 SACK1H SAMD13 SAP18 SAR1A SBNO1 SBNO2 SCAF11 SCAMP1 SDC3 SDHC SEMA3F SEMA4D SEPHS1 SET SETDB2 SFT2D3 SFXN1 SH3GLB1 SHF SIKE1 SIL1 SLA SLC15A3 SLC16A1 SLC20A2 SLC25A25 SLC28A1 SLC30A9 SLC35E1 SLC38A2 SLFNL1 SLIT2 SMC3 SNAPC3 SNTB2 SNX5 SOD2 SON SPI1 SPICE1 SPTAN1 SPTLC1 SREBF2 SREK1IP1 SRPRA SRSF4 SRSF5 STK24 STK4 STRIP1 STX16 SUGT1 TAC1 TADA2A TAF8 TAOK1 TAX1BP3 TBC1D22A TBP TBXA2R TCF4 TGFBR1 TGFBR2 THAP4 THOC1 THRAP3 THRB THYN1 TIA1 TK2 TKFC TLE3 TLNRD1 TM2D2 TMC5 TMED7 TMED8 TMEM158 TMEM18 TMEM38A TMEM39A TMOD3 TMX3 TNKS2 TNPO1 TOMM70 TPCN2 TPP1 TPR TPRKB TRIM33 TRIM44 TRIM58 TRIT1 TRMU TRUB1 TSG101 TSHZ2 TSPYL4 TTC17 TXNDC9 TYRP1 U2AF1L4 U2AF2 U2SURP UBE2A UBE2M UBLCP1 UBXN10 UEVLD UFD1 UFL1 UGGT2 UNKL UPF3A USP13 USP39 USP4 UTP3 VDAC2 VEZF1 VPS13C VPS35L VPS36 VSTM4 WDR37 WIPF2 WNT2 XPO6 XPO7 YLPM1 YTHDC1 ZBTB4 ZC3H13 ZC3HAV1 ZCCHC3 ZCCHC7 ZDHHC18 ZDHHC5 ZDHHC6 ZDHHC7 ZFP36L1 ZFP82 ZMYM3 ZMYND11 ZNF207 ZNF311 ZNF561 ZNF579 ZNF609 ZNF610 ZNF655 ZNF668 ZNF692 ZNF740 ZNF768 ZNF789 ZNF85 ZNHIT6 ZNRF4 ZSWIM3 ZXDC ZZEF1

Column: pone.0214198.s002.xls-G1_Blue_vs_Control-Unnamed_13
Caption: **S2 Table**  List of significantly differentially expressed transcripts in the ASD group and in each subgroup compared to the unaffected control group.(XLS)  Click here for additional data file
Genes (552): ABCB5 ABHD18 ABRAXAS1 ACBD5 ACMSD ADORA1 AFDN AGAP1 AGK AHCTF1 AHR AKR7A2 AKT3 ALG13 ALOX5 ALS2 ALS2CL ANGEL2 ANGPTL3 ANKIB1 ANKRD40 ANXA6 APC APOBEC3C APOOL APPBP2 ARB2A ARF1 ARF4 ARFGEF2 ARFIP1 ARID1A ARID3B ARID4B ARMC6 ARSA ASB1 ATG16L2 ATL2 ATPAF1 ATRN AVL9 AZU1 BAG4 BAZ1B BDH2 BICD2 BICRAL BLTP1 BLVRB BMI1 BMPR2 BPIFA1 BRWD1 BTBD7 BTRC C1RL C2CD2L C6orf120 CACNA1C CACNA1H CACNB3 CACTIN CACUL1 CALM3 CAMKMT CAMTA2 CAPNS1 CASP10 CBL CBX3 CCDC47 CCDC91 CCNH CCR1 CD59 CDC123 CDK19 CDKN2AIP CES1 CHCHD1 CHD7 CHD9 CHI3L2 CHPT1 CKAP2 CLCN3 CLEC10A CLK1 CNDP2 CNRIP1 CNST COG5 COPS2 COPS8 COPZ1 COX11 COX14 COX19 CRABP1 CSE1L CSNK1E CSPG5 CTAGE4 CTBP1 CTDSP2 CTSA CYP4V2 CYTIP DCAF1 DCAF17 DCUN1D1 DDHD2 DDI2 DDT DDX18 DDX19B DEDD2 DENND6A DERL1 DHFR2 DHX38 DIO2 DNAAF1 DNAH11 DNAJB6 DNAJC21 DOK3 DONSON DPYSL5 DSC1 DYNC1LI2 ECD ECM1 ECPAS EFTUD2 EIF1AY EIF2B4 EIF3G ELOVL5 ENOPH1 ENTPD5 EP300 EPHB2 ERI2 ERO1B ESYT2 EVI2B FAF2 FAH FAHD2A FAM117A FAM163A FAM217B FANCC FAR2 FBXL4 FBXO28 FBXO32 FBXO6 FBXW11 FCGBP FCN3 FDX1 FGB FGFR1OP2 FILIP1L FIZ1 FKBP15 FLYWCH2 FNBP1 FOXO3 FPGT GABARAP GABRD GALNT15 GAS7 GFER GGN GID8 GLTP GMEB2 GNAS GNB1 GNB5 GNS GPBP1L1 GPI GPR107 GPT GTF2H3 GUSB H3-3B HACD4 HCFC1 HECTD1 HERC1 HERC6 HIVEP2 HMGB1 HMGN3 HNRNPH1 HNRNPU HPF1 HSPA4 HSPB2 HTATSF1 IDS IFI27L1 IFITM3 IFNAR1 IFT80 INHBA INHBB INTS7 IRF2 ITGA9 ITGAM ITM2B KAT2B KAT6A KCNMA1 KCNMB4 KCTD20 KCTD7 KDELR3 KDM1B KHDRBS1 KIAA0753 KLF12 KLF4 KPNA1 KPNA6 KTN1 KYAT1 LCOR LETM1 LIG4 LMO7 LMOD3 LPCAT1 LRRFIP2 LYPD5 MAN2C1 MAOA MAP1B MAP3K20 MAPK1 MAPRE3 MARCKS MAX MDN1 MED17 MED6 MEOX1 MFAP3 MFN2 MFSD11 MGMT MIMS1 MKKS MMP12 MMS19 MOSPD1 MPDU1 MRPL32 MRPL36 MRPL55 MSL1 MTAP MTMR9 MTSS1 MUTYH MXD1 MYH10 MYO3A NAA16 NAA25 NAB1 NADK2 NADSYN1 NAIP NCOA1 NDUFA10 NDUFA12 NEB NEUROD2 NFAT5 NIPA2 NISCH NKAIN1 NMD3 NPL NR0B2 NR4A3 NRSN1 NSUN4 NUDT21 NUDT3 NUSAP1 NYNRIN OGN OMG OPHN1 ORMDL3 OSBP OTULIN PABIR1 PAF1 PAFAH1B2 PARP16 PAXIP1 PBRM1 PCBP1 PCDH18 PCDH8 PCNP PDCD11 PDCD4 PDK1 PEX14 PFKFB2 PGM2 PHF20L1 PICALM PIGS PITPNC1 PKNOX1 PLAT PLCL1 PLXNC1 PNRC1 POLR2K POU2F1 PPID PPP1CA PPP1R12B PPP1R36 PPP1R8 PPP2R3C PRICKLE3 PRKAR1B PRKAR2A PRKCZ PRKRIP1 PROC PRR4 PSMC2 PSMG3 PTBP3 PTCH1 PTPN21 PTPRA PUDP PWWP2A RAB11B RAB2A RAB2B RAB36 RAB4A RB1CC1 RBBP6 RBM15 RBP3 RDH11 RECQL RESF1 RGS5 RGS8 RIOX2 RNASE1 RNF175 ROCK2 RPAIN RPL11 RPS6KA3 RPUSD4 RSF1 RUSC1 RUSC2 SACK1H SAMD13 SAP18 SAR1A SARM1 SBNO1 SBNO2 SCAF11 SCAMP1 SDC3 SDHC SEMA3F SEMA4D SEPHS1 SET SETDB2 SETX SFT2D3 SFXN1 SH3GLB1 SHARPIN SHF SIKE1 SIL1 SLA SLC15A3 SLC16A1 SLC20A2 SLC25A25 SLC28A1 SLC30A9 SLC35E1 SLC38A2 SLFNL1 SLIT2 SMC3 SNAPC3 SNTB2 SNX5 SOD2 SON SPI1 SPICE1 SPTAN1 SPTLC1 SREBF2 SREK1IP1 SRPRA SRSF4 SRSF5 STK24 STK4 STRIP1 STX16 SUGT1 SUPT5H TAC1 TADA2A TAF8 TAOK1 TAX1BP3 TBC1D22A TBP TBXA2R TCF4 TGFBR1 TGFBR2 THAP4 THOC1 THRAP3 THYN1 TIA1 TK2 TKFC TLE3 TLNRD1 TM2D2 TMC5 TMED7 TMED8 TMEM158 TMEM18 TMEM38A TMEM39A TMOD3 TMX3 TNKS2 TNPO1 TOMM70 TPCN2 TPP1 TPR TPRKB TRIM33 TRIM44 TRIM58 TRIT1 TRMU TRUB1 TSG101 TSHZ2 TSPYL4 TTC17 TXNDC5 TXNDC9 TXNRD2 TYRP1 U2AF1L4 U2AF2 U2SURP UBE2A UBE2M UBLCP1 UBXN10 UEVLD UFD1 UFL1 UGGT2 UNKL UPF3A USP13 USP39 USP4 UTP3 VDAC2 VEZF1 VPS13C VPS36 VSTM4 WDR37 WIPF2 WNT2 XPO6 XPO7 XRCC3 YLPM1 YTHDC1 ZBTB4 ZC3H13 ZC3HAV1 ZCCHC3 ZCCHC7 ZDHHC18 ZDHHC5 ZDHHC6 ZDHHC7 ZFP36L1 ZFP82 ZFP91 ZMYM3 ZMYND11 ZNF207 ZNF311 ZNF561 ZNF579 ZNF609 ZNF610 ZNF655 ZNF668 ZNF692 ZNF721 ZNF740 ZNF768 ZNF775 ZNF789 ZNF85 ZNHIT6 ZNRF4 ZSCAN18 ZSWIM3 ZXDC ZZEF1

Column: pone.0214198.s002.xls-G2_Green_vs_Control-Unnamed_3
Caption: **S2 Table**  List of significantly differentially expressed transcripts in the ASD group and in each subgroup compared to the unaffected control group.(XLS)  Click here for additional data file
Genes (150): ACSL3 ACTR3 ADCY10 AGFG1 AKIRIN2 AR ARPC2 ARRDC1 ASPRV1 ATG4C B3GNT4 BMP8A C8orf88 CCDC50 CCDC88A CCNG1 CCNL1 CDK19 CDK20 CETN3 CLCC1 CLCN3 CRAMP1 CSNK2A2 CTSO CUL1 CXXC4 DDX46 DHX16 DHX58 DLGAP1 DMTN DPY19L1 DYRK2 ECPAS EGLN2 EHBP1 ENGASE ENTPD4 FAF2 FCRL5 FECH FGF7 FUS GAB1 GJB7 GJC1 GNAL GNAS GNG2 GOLGA1 GPR173 GRPEL2 HECW1 HERPUD2 HGSNAT HNRNPA3 HNRNPD HOXD8 IREB2 ITGAV KANSL1L KCNQ3 KLHL5 LARGE2 LARP4 LFNG LMO2 MAP1B MAU2 MIER1 MMACHC MOSMO MST1R MTRFR NAB1 NCALD NF2 NFATC4 NKTR NOL7 NRBP1 NUDT4B PARS2 PDPK1 PHKB PKNOX2 PLCL1 PLEKHG3 PPM1A PRH1 PSCA PTPN13 PTPN2 RAB11FIP2 RAB2B RAB6A RABIF RASL10B RBM26 RBM39 RESF1 RNF145 ROBO2 RRP15 RTN4 SCAF11 SEC14L2 SEPHS1 SH3BP5L SIPA1L1 SLC12A7 SLC27A4 SMYD5 SPATC1L SPATS2L SRPK3 SRSF1 ST3GAL6 ST8SIA1 STX4 TARDBP TASOR2 TBC1D20 TMEM132B TMEM184C TMEM242 TOR1A TP53BP2 TRA2A TRAK1 TRMT1L TSPAN12 TSPAN31 TULP4 TXNRD2 UBE2V2 UBR5 UQCR11 VASH1 VAV3 WHAMM WRNIP1 WTAP YPEL4 ZFC3H1 ZFR ZKSCAN5 ZNF207 ZNF711

Column: pone.0214198.s002.xls-G2_Green_vs_Control-Unnamed_10
Caption: **S2 Table**  List of significantly differentially expressed transcripts in the ASD group and in each subgroup compared to the unaffected control group.(XLS)  Click here for additional data file
Genes (126): ACSL3 ADCY10 AGFG1 AKIRIN2 ARPC2 ARRDC1 ATG4C B3GNT4 BMP8A CCDC88A CCNG1 CCNL1 CDK19 CDK20 CETN3 CLCC1 CLCN3 CRAMP1 CSNK2A2 CUL1 CXXC4 DDX46 DHX16 DHX58 DMTN DPY19L1 DYRK2 ECPAS EHBP1 ENTPD4 FAF2 FCRL5 FECH FGF7 FUS GAB1 GJC1 GNAL GNAS GNG2 GOLGA1 GRPEL2 HECW1 HEMGN HERPUD2 HGSNAT HNRNPA3 HNRNPD IREB2 ITGAV KDELR2 KLHL5 LARGE2 LARP4 LFNG LMO2 MAP1B MIER1 MMACHC MST1R MTRFR NCALD NFATC4 NKTR NUDT4B OCIAD1 PARS2 PCBP2 PDIA3 PHKB PKNOX2 PLCL1 PLEKHG3 PPM1A PSCA PTPN13 RAB2B RAB6A RABIF RANBP9 RASL10B RBM26 RBM39 RESF1 RNF145 ROBO2 RRP15 RTN4 SCAF11 SEPHS1 SFPQ SH3BP5L SLC12A7 SLC27A4 SMYD5 SPATC1L SRPK3 ST3GAL6 ST8SIA1 STK40 STX4 TARDBP TBC1D20 TMEM132B TMEM165 TMEM242 TOR1A TP53BP2 TRA2A TRAK1 TRMT1L TSPAN12 TSPAN31 TULP4 UBR5 UQCR11 VASH1 VAV3 WHAMM WTAP YPEL4 ZFC3H1 ZFR ZKSCAN5 ZNF207 ZNF711

Column: pone.0214198.s002.xls-G2_Green_vs_Control-Unnamed_13
Caption: **S2 Table**  List of significantly differentially expressed transcripts in the ASD group and in each subgroup compared to the unaffected control group.(XLS)  Click here for additional data file
Genes (134): ACSL3 ADCY10 AGFG1 AKIRIN2 ARPC2 ARRDC1 ATG4C B3GNT4 BMP8A CCDC88A CCNG1 CCNL1 CDK19 CDK20 CETN3 CLCC1 CLCN3 CRAMP1 CSNK2A2 CUL1 CXXC4 DHX16 DHX58 DMTN DPY19L1 DYRK2 ECPAS EGLN2 EHBP1 ENTPD4 FAF2 FCRL5 FECH FGF7 FUS GAB1 GJB7 GJC1 GNAL GNAS GNG2 GOLGA1 GRPEL2 HECW1 HEMGN HERPUD2 HGSNAT HNRNPA3 HNRNPD IREB2 ITGAV KDELR2 KLHL5 LARGE2 LARP4 LFNG LMO2 MAP1B MIER1 MMACHC MOSMO MST1R MTRFR NAB1 NCALD NFATC4 NKTR NUDT4B OCIAD1 PARS2 PCBP2 PDIA3 PDPK1 PHKB PKNOX2 PLCL1 PLEKHG3 PPM1A PSCA PTPN13 RAB2B RAB6A RABIF RANBP9 RASL10B RBM26 RBM39 RESF1 RNF145 ROBO2 RRP15 RTN4 SCAF11 SEC14L2 SEPHS1 SFPQ SH3BP5L SIPA1L1 SLC12A7 SLC27A4 SMYD5 SPATC1L SRPK3 SRSF1 ST3GAL6 ST8SIA1 STK40 STX4 TARDBP TBC1D20 TMEM132B TMEM165 TMEM242 TOR1A TP53BP2 TRA2A TRAK1 TRMT1L TSPAN12 TSPAN31 TULP4 TXNRD2 UBR5 UQCR11 VASH1 VAV3 WHAMM WTAP YPEL4 ZFC3H1 ZFR ZKSCAN5 ZNF207 ZNF711
